Paper: PMC5175220
Gene lists read by software from the paper's tables and supplementary files (Rummagene). Names were converted to human gene symbols, whatever the organism studied; row order is not kept.

Column: WJT-6-632.nxml--Gene
Caption: Further 4% of patients affected by lupus disease documented an aHUS related to complement abnormalities[51,5**2**]  Risk of atypical hemolytic uremic syndrome recurrence according to the implicated genetic abnormalityMutationCFHCFICFBC3MCPTHBDGenetic polymorphism (frequency in control population)Homozygous CFHR1del (3%-8%)
Genes (5): CFI, THBD, C3, CFH, CFB
